Paper: PMC12419301
Source: Rummagene, which extracts columns of genes from supplementary tables. Genes are given as human symbols even where the study used another organism, and not in the table's order.

Column: medi-104-e44301-s001.xlsx-S4_positive_allOR-Unnamed_2; medi-104-e44301-s001.xlsx-S5_Reverse_AllOR-Unnamed_2; medi-104-e44301-s001.xlsx-S8-Unnamed_2
Genes (71): IL17A, LTA, LIFR, CCL23, SULT1A1, ARTN, S100A12, CXCL11, TNFRSF11B, IL20RA, CXCL5, IL13, LIF, IL17C, NTF3, TGFA, CCL13, DNER, IL10, CX3CL1, CXCL1, CXCL9, IL5, TNFSF10, TNFSF12, TNFRSF9, CD40, CST5, IL22RA1, CCL19, OSM, TNFSF14, IL10RB, IL4, KITLG, AXIN1, CCL11, CXCL6, IL18, CD5, ADA, IL2RB, IFNG, TNFSF11, CCL28, SIRT2, SLAMF1, IL6, CSF1, TNF, CCL25, HGF, CCL20, NGF, NRTN, CD274, CCL2, IL2, IL7, MMP10, TSLP, GDNF, CCL8, IL12B, CCL4, CXCL10, CCL7, CD6, CD244, FGF19, CDCP1

Column: medi-104-e44301-s001.xlsx-S9-Unnamed_2
Genes (70): IL20RA, CSF1, LIF, ARTN, IL10, CCL2, TNFSF11, HGF, TNFSF10, CD274, IL12B, CXCL6, CCL4, LTA, IL13, IL17C, CCL13, FGF19, TSLP, TNFSF12, CD6, CD244, IL22RA1, S100A12, CCL23, DNER, IL2RB, LIFR, NRTN, CCL11, KITLG, IL18, AXIN1, CCL7, CXCL5, TNFRSF9, TNFRSF11B, CCL19, OSM, SLAMF1, CCL28, CDCP1, NGF, TNFSF14, IL4, CCL8, MMP10, CXCL10, CCL20, IFNG, CXCL1, CD5, IL10RB, IL5, TGFA, SULT1A1, CST5, CXCL11, IL6, IL17A, ADA, IL7, CCL25, CD40, CX3CL1, NTF3, TNF, SIRT2, CXCL9, IL2
